Gene lists read by software from the paper's tables and supplementary files (Rummagene). Names were converted to human gene symbols, whatever the organism studied; row order is not kept.

Genes (16): CFL1, CHCHD3, EFHD2, IRF3, KHDRBS1, LASP1, LIMA1, MAVS, MTMR3, PIK3C3, PPIL3, STEEP1, STING1, TBK1, TICAM1, UVRAG
Column: EMS117976-supplement-Supplementary_Table_2.pdf-0-Gene
Caption: For a complete list of plasmids used in this study, please see **Supplementary Table 2**

Paper: PMC7610351
